Paper: PMC8583883
Gene lists read by software from the paper's tables and supplementary files (Rummagene). Names were converted to human gene symbols, whatever the organism studied; row order is not kept.

Column: ijms-22-11781.nxml--Target
Caption: several clinical trials have been approved against a wide variety of antitumour antigens. In **Table 3**  Clinical trials of CAR-T cells in patients with colorectal cancerCD133CEAC-MetEGFREpCAMHER2MSLNMUC1NKG2DLPSMA
Genes (6): FOLH1, MUC1, ERBB2, PROM1, EGFR, MSLN
